Gene lists read by software from the paper's tables and supplementary files (Rummagene). Names were converted to human gene symbols, whatever the organism studied; row order is not kept.

Genes (84): FTH1 SERPING1 PRDX2 TTR SPP1 HP S100A8 COL6A3 APCS LUM PRELP COL6A1 KNG1 APOA4 SERPINC1 ACAN COL3A1 C9 COL4A2 A1BG CLU SERPINA1 F7 HBD PCOLCE COL2A1 COL11A2 FTL CLEC3B AZU1 DCN COL6A2 C4A ASPN SERPINB1 COL16A1 BGLAP TPM4 C3 PRDX1 FN1 ITIH2 F10 SERPINA3 MB FGB MPO MGP A2M HSPA5 FMOD TF IGFBP3 CTSG OGN C1QA ORM2 S100A9 SOD3 ELANE HPX SPP2 NPM1 ALPL IGFBP1 HBA1 COL5A1 CA1 CILP VCAN LTF OMD TPI1 APOC1 AHSG F9 COL5A2 COL10A1 ACTB HBB H4C1 H3-4 CRP GAPDH
Column: pr0c00992_si_006.xlsx-Iliac_fresh_vs_skeletonised-Unnamed_8
Caption: pr0c00992_si_006.xlsx

Genes (21): LMNA PTX3 A1BG ACTB PRTN3 PRELP GSN HBA1 TF H4C1 TPM4 ASPN H2AC12 HP HBB H3-4 CHAD VCAN DCN OLFML3 F7
Column: pr0c00992_si_006.xlsx-Tibia_fresh_vs_skeletonised-Unnamed_9
Caption: pr0c00992_si_006.xlsx

Paper: PMC8155572
